Gene lists read by software from the paper's tables and supplementary files (Rummagene). Names were converted to human gene symbols, whatever the organism studied; row order is not kept.

Genes (12): TAGLN GAPDH LATS1 LIN28A CCN1 CCN2 YAP1 LIN28B LATS2 SAV1 STK3 STK4
Column: 41388_2022_2198_MOESM9_ESM.docx-0-Target_gene
Caption: Supplementary table 1

Paper: PMC8913359
